Gene lists read by software from the paper's tables and supplementary files (Rummagene). Names were converted to human gene symbols, whatever the organism studied; row order is not kept.

Genes (116): SDHB NDUFA13 PRICKLE2 CIDEB COX5B SENP2 RBX1 PRKCZ PRKCA NDUFB9 UQCRFS1 AXIN2 UQCRQ PPP3CB EIF2AK2 IKBKG CALM2 TLE1 MAP3K7 NDUFA10 RYR2 RAC3 MAML1 NCOR2 DAAM1 NDUFS5 CSNK2B CACYBP CYC1 UQCRC2 BAD GRIN1 CABIN1 NDUFA9 COX5A NDUFB6 NDUFV1 UQCRB CDC42 NDUFB11 NDUFAB1 SNCA HSD17B10 BID COX7B NDUFA12 NFKB1 CYCS CASP3 APLP1 NDUFA11 NOTCH1 NCSTN BIRC2 NDUFB5 LRP5 UQCRH COX7C NDUFB10 NDUFV2 SDHC JUN CDK5 TBL1X DTX3 BCL2L1 LRP1 EP300 NDUFA3 APBB1 FRAT2 BCL2 SMG7 ENDOG NFKBIA NDUFB3 UQCRC1 COXFA4 NDUFB8 MAP3K1 NDUFA6 PPP3CC NDUFC2 NDUFA2 NDUFB4 DFFA PSEN2 NDUFB2 SKP1 CTNNBIP1 NDUFS4 NDUFB7 COX6C BAX NDUFS3 PPARD CSNK1G1 NDUFA7 DTX2 WNT3 AIFM1 COX4I1 DLL1 TCF7L2 RUVBL1 COX6B1 PRKCB CAMK2D NDUFA1 RCAN1 HEY1 PRICKLE1 NDUFS8 COX8A KAT2B CHD8
Column: cddis2014227a.nxml--Gene_symbol
Caption: to these in silico models were differentially expressed in ASD samples (corrected P-value <0.05) (**Table 1**)  Differentially expressed genes from the NOTCH, WNT, Alzheimer's disease, and apoptosis subnetworks in the cerebellum of autistic patientsUQCRC1NDUFS3NDUFA9JUNCIDEBCDC42NDUFA6NDUFB7NDUFA1COX4I1NCSTNUQCRC2NDUFS4CYC1COX8ANDUFB4EIF2AK2BIDNDUFA4WNT3NDUFAB1NDUFA11COX5APRKCANDUFB9NDUFA2COX5BBCL2PRICKLE2SDHBNDUFA10NDUFB2NDUFB6NDUFA7NDUFB3UQCRBNCOR2LRP5BADUQCRHPSEN2NDUFA13NDUFB10COX6CUQCRQNDUFA3HEY1DAAM1PPP3CCCOX7BNDUFB11NFKB1KAT2BNDUFA12UQCRFS1NDUFS5BAXCYCSNDUFV1RBX1NFKBIAAXIN2CSNK1G1NDUFS8HSD17B10RAC3DTX3CDK5CABIN1COX7CRUVBL1DFFANDUFB8COX6B1TLE1NOTCH1RYR2CACYBPCSNK2BSENP2CHD8DTX2SDHCLRP1DLL1APBB1MAP3K7NDUFC2APLP1BIRC2NDUFB5PPARDSKP1PRKCBCTNNBIP1RCAN1AIFM1CALM2CAMK2DSMG7TBL1XCASP3FRAT2TCF7L2PRICKLE1MAP3K1MAML1GRIN1SNCAIKBKGPRKCZEP300ENDOGPPP3CBBCL2L1NDUFV2

Paper: PMC4047885
